Paper: PMC6315111
Gene lists read by software from the paper's tables and supplementary files (Rummagene). Names were converted to human gene symbols, whatever the organism studied; row order is not kept.

Column: mmc6.xlsx-Sheet1-Table_S5_Primers_used_for_Single_cell_expression_analysis_of_sorted_prostate_cells_from_hormone-naïve_HN_and_castrated_CR_mice_Related_to_Experimental_Methods
Caption: Primers used for single cell expression profiling: see **Table S5**  Table S5. Primers Used for Single-Cell Expression Analysis of Sorted Prostate Cells from HN and Castrated (CR) Mice, Related to STAR Methods
Genes (236): ABCG2, ACE, ACTB, ADAM10, ADAM8, ADGRE1, ALCAM, ALK, ANPEP, AR, ART1, ART4, ATP1B3, BCAM, BEX3, BLNK, BMPR1A, BMPR1B, BSG, BST1, BST2, BTLA, CCR1, CCR2, CCR3, CCR4, CCR5, CCR6, CCR7, CCR8, CCR9, CD101, CD109, CD14, CD151, CD160, CD163, CD164, CD180, CD19, CD2, CD207, CD226, CD24, CD244, CD247, CD248, CD27, CD274, CD276, CD320, CD33, CD34, CD36, CD37, CD38, CD3D, CD3E, CD3G, CD40, CD44, CD46, CD47, CD48, CD5, CD52, CD53, CD55, CD6, CD63, CD68, CD69, CD7, CD70, CD74, CD80, CD82, CD83, CD86, CD8A, CD9, CD93, CD96, CDCP1, CDH5, CR2, CSF1R, CTLA4, CXCR1, CXCR2, CXCR3, CXCR6, DDR1, DPP4, ENG, ENPEP, ENPP1, ENTPD1, EPHA7, ERG, F3, FAS, FCER1A, FCER1G, FCGR1A, FCGR2B, FGFR1, FGFR2, FGFR3, FGFR4, FLT3, FUT4, GAPDH, GYPA, HMMR, HP, ICAM1, ICAM2, ICAM4, ICAM5, ICOSLG, IFITM1, IFNAR1, IFNGR1, IGF1R, IGSF3, IL18RAP, IL1R2, IL2RA, IL2RB, IL3RA, IL4R, IL5RA, IL6R, IL6ST, IL7R, INSR, ITGA1, ITGA2, ITGA2B, ITGA3, ITGA4, ITGA5, ITGA6, ITGAL, ITGAM, ITGAV, ITGAX, ITGB1, ITGB2, ITGB3, ITGB4, ITGB5, ITGB7, JAM2, KDR, KEL, KIT, KLRB1, KLRC1, KLRD1, KLRK1, KRT14, KRT18, KRT5, LAG3, LAMP1, LAMP2, LAMP3, LEPR, LIFR, LRP1, LY6E, LY6S, LY75, LY9, MELTF, MLXIP, MME, MPL, MRC1, MS4A1, MS4A2, MST1R, MUC1, MUC13, MYLIP, NCAM1, NECTIN3, NGFR, NT5E, PDGFRA, PDGFRB, PECAM1, PGP, PLAUR, PRNP, PROCR, PROM1, PTGDR2, PTGFRN, PTPRC, PVR, SDC1, SELE, SELL, SELP, SELPLG, SEMA4D, SEMA7A, SIGLEC1, SIGLEC5, SLAMF1, SLAMF7, SLC3A2, SLC4A1, SPN, TACSTD2, TEK, TFRC, THBD, THY1, TLR1, TLR2, TLR3, TLR4, TLR9, TNFRSF13B, TNFRSF1A, TNFRSF4, TNFRSF8, TNFRSF9, TNFSF10, TNFSF4, TNFSF8, VCAM1

Column: mmc6.xlsx-Sheet2-ACTB
Genes (250): ABCG2, ACE, ACTB, ADAM10, ADAM8, ADGRE1, ALCAM, ALK, ANPEP, ART1, ART4, ATP1B3, BCAM, BEX3, BLNK, BMPR1A, BMPR1B, BSG, BST1, BST2, BTLA, CCR1, CCR2, CCR3, CCR4, CCR5, CCR6, CCR7, CCR8, CCR9, CD101, CD109, CD14, CD151, CD160, CD163, CD164, CD177, CD180, CD19, CD2, CD207, CD226, CD24, CD244, CD247, CD248, CD27, CD274, CD276, CD320, CD33, CD34, CD36, CD37, CD38, CD3D, CD3E, CD3G, CD4, CD40, CD44, CD46, CD47, CD48, CD5, CD52, CD53, CD55, CD6, CD63, CD68, CD69, CD7, CD70, CD74, CD79A, CD79B, CD80, CD81, CD82, CD83, CD86, CD8A, CD9, CD93, CD96, CDCP1, CDH5, CR2, CSF1R, CSF2RA, CTLA4, CXCR1, CXCR2, CXCR3, CXCR5, CXCR6, DDR1, DPP4, ENG, ENPEP, ENPP1, ENTPD1, EPCAM, EPHA7, ERG, F3, FAS, FCER1A, FCER1G, FCGR1A, FCGR2B, FGFR1, FGFR2, FGFR3, FGFR4, FLT3, FLT3LG, FUT4, GAPDH, GP9, GYPA, HMMR, HP, ICAM1, ICAM2, ICAM4, ICAM5, ICOSLG, IFITM1, IFNAR1, IFNGR1, IGF1R, IGSF3, IL18RAP, IL1R1, IL1R2, IL2RA, IL2RB, IL3RA, IL4R, IL5RA, IL6R, IL6ST, IL7R, INSR, ITGA1, ITGA2, ITGA2B, ITGA3, ITGA4, ITGA5, ITGA6, ITGAE, ITGAL, ITGAM, ITGAV, ITGAX, ITGB1, ITGB2, ITGB3, ITGB4, ITGB5, ITGB7, JAM2, KDR, KEL, KIT, KLRB1, KLRC1, KLRD1, KLRK1, KRT14, KRT18, KRT5, LAG3, LAIR1, LAMP1, LAMP2, LAMP3, LEPR, LIFR, LRP1, LY6D, LY6E, LY6S, LY75, LY9, MELTF, MLXIP, MME, MPL, MRC1, MRC2, MS4A1, MS4A2, MST1R, MUC1, MUC13, MYLIP, NCAM1, NECTIN3, NGFR, NT5E, PDGFRA, PDGFRB, PECAM1, PGP, PLAUR, PRNP, PROCR, PROM1, PTGDR2, PTGFRN, PTPRC, PVR, RHAG, SDC1, SELE, SELL, SELP, SELPLG, SEMA4D, SEMA7A, SIGLEC1, SIGLEC5, SLAMF1, SLAMF7, SLC3A2, SLC4A1, SPN, TEK, TFRC, THBD, THY1, TLR1, TLR2, TLR3, TLR4, TLR9, TNFRSF13B, TNFRSF1A, TNFRSF4, TNFRSF8, TNFRSF9, TNFSF10, TNFSF4, TNFSF8, VCAM1

Column: mmc6.xlsx-Sheet2-ABCG2
Genes (249): ACE, ACTB, ADAM10, ADAM8, ADGRE1, ALCAM, ALK, ANPEP, ART1, ART4, ATP1B3, BCAM, BEX3, BLNK, BMPR1A, BMPR1B, BSG, BST1, BST2, BTLA, CCR1, CCR2, CCR3, CCR4, CCR5, CCR6, CCR7, CCR8, CCR9, CD101, CD109, CD14, CD151, CD160, CD163, CD164, CD177, CD180, CD19, CD2, CD207, CD226, CD24, CD244, CD247, CD248, CD27, CD274, CD276, CD320, CD33, CD34, CD36, CD37, CD38, CD3D, CD3E, CD3G, CD4, CD40, CD44, CD46, CD47, CD48, CD5, CD52, CD53, CD55, CD6, CD63, CD68, CD69, CD7, CD70, CD74, CD79A, CD79B, CD80, CD81, CD82, CD83, CD86, CD8A, CD9, CD93, CD96, CDCP1, CDH5, CR2, CSF1R, CSF2RA, CTLA4, CXCR1, CXCR2, CXCR3, CXCR5, CXCR6, DDR1, DPP4, ENG, ENPEP, ENPP1, ENTPD1, EPCAM, EPHA7, F3, FAS, FCER1A, FCER1G, FCGR1A, FCGR2B, FGFR1, FGFR2, FGFR3, FGFR4, FLT3, FLT3LG, FUT4, GAPDH, GP9, GYPA, HMMR, HP, ICAM1, ICAM2, ICAM4, ICAM5, ICOSLG, IFITM1, IFNAR1, IFNGR1, IGF1R, IGSF3, IL18RAP, IL1R1, IL1R2, IL2RA, IL2RB, IL3RA, IL4R, IL5RA, IL6R, IL6ST, IL7R, INSR, ITGA1, ITGA2, ITGA2B, ITGA3, ITGA4, ITGA5, ITGA6, ITGAE, ITGAL, ITGAM, ITGAV, ITGAX, ITGB1, ITGB2, ITGB3, ITGB4, ITGB5, ITGB7, JAM2, KDR, KEL, KIT, KLRB1, KLRC1, KLRD1, KLRK1, KRT14, KRT18, KRT5, LAG3, LAIR1, LAMP1, LAMP2, LAMP3, LEPR, LIFR, LRP1, LY6D, LY6E, LY6S, LY75, LY9, MELTF, MLXIP, MME, MPL, MRC1, MRC2, MS4A1, MS4A2, MST1R, MUC1, MUC13, MYLIP, NCAM1, NECTIN3, NGFR, NT5E, PDGFRA, PDGFRB, PECAM1, PGP, PLAUR, PRNP, PROCR, PROM1, PTGDR2, PTGFRN, PTPRC, PVR, RHAG, SDC1, SELE, SELL, SELP, SELPLG, SEMA4D, SEMA7A, SIGLEC1, SIGLEC5, SLAMF1, SLAMF7, SLC3A2, SLC4A1, SPN, TEK, TFRC, THBD, THY1, TLR1, TLR2, TLR3, TLR4, TLR9, TNFRSF13B, TNFRSF1A, TNFRSF4, TNFRSF8, TNFRSF9, TNFSF10, TNFSF4, TNFSF8, VCAM1, VIM

Column: mmc4.xlsx-Prostate_23_gene_clusters_txt-Unnamed_2
Caption: reduced data dimensions from ∼300 genes to 23 gene sets with similar expression patterns (**Table S3**)  Table S3. Gene Sets Used in the SPADE Analysis, Related to Figure 2
Genes (23): ATP1B3, CCR7, CD207, CD320, CD53, CD70, CD82, CXCR5, DPP4, ENG, ENPP1, HMMR, ICOSLG, IFITM1, ITGA3, LAG3, LIFR, LY6S, MLXIP, MS4A2, SEMA4D, TEK, TLR4

Column: mmc4.xlsx-Prostate_23_gene_clusters_txt-Unnamed_3
Caption: reduced data dimensions from ∼300 genes to 23 gene sets with similar expression patterns (**Table S3**)  Table S3. Gene Sets Used in the SPADE Analysis, Related to Figure 2
Genes (21): ABCG2, BMPR1B, CD52, CD55, CD63, CD74, FGFR1, IL6R, ITGA1, ITGA6, ITGB5, LY6E, NCAM1, NECTIN3, PDGFRB, PLAUR, PROM1, SELE, TLR2, TLR3, VCAM1

Column: mmc4.xlsx-Prostate_23_gene_clusters_txt-Unnamed_4
Caption: reduced data dimensions from ∼300 genes to 23 gene sets with similar expression patterns (**Table S3**)  Table S3. Gene Sets Used in the SPADE Analysis, Related to Figure 2
Genes (15): BCAM, CCR9, CD14, CD24, CD248, CD44, CR2, F3, FCGR2B, LAMP1, LY6D, MST1R, PTGFRN, SELP, TMPRSS2

Column: mmc4.xlsx-Prostate_23_gene_clusters_txt-Unnamed_5
Caption: reduced data dimensions from ∼300 genes to 23 gene sets with similar expression patterns (**Table S3**)  Table S3. Gene Sets Used in the SPADE Analysis, Related to Figure 2
Genes (15): BLNK, BSG, CD2, CD38, FGFR3, ICAM1, IL2RA, ITGAE, ITGAV, ITGB3, KIT, LY6D, NKX3-1, PROCR, SEMA7A

Column: mmc4.xlsx-Prostate_23_gene_clusters_txt-Unnamed_6
Caption: reduced data dimensions from ∼300 genes to 23 gene sets with similar expression patterns (**Table S3**)  Table S3. Gene Sets Used in the SPADE Analysis, Related to Figure 2
Genes (8): ALCAM, CD83, EPHA7, IGSF3, ITGB4, KRT14, LAMP2, SLC3A2

Column: mmc4.xlsx-Prostate_23_gene_clusters_txt-Unnamed_7
Caption: reduced data dimensions from ∼300 genes to 23 gene sets with similar expression patterns (**Table S3**)  Table S3. Gene Sets Used in the SPADE Analysis, Related to Figure 2
Genes (7): BEX3, CD79A, ICAM2, ITGA2, KRT18, KRT5, MYLIP

Column: mmc4.xlsx-Prostate_23_gene_clusters_txt-Unnamed_8
Caption: reduced data dimensions from ∼300 genes to 23 gene sets with similar expression patterns (**Table S3**)  Table S3. Gene Sets Used in the SPADE Analysis, Related to Figure 2
Genes (6): ANPEP, CD109, CD164, CD81, CDCP1, EPCAM
